Paper: PMC8062975
Gene lists read by software from the paper's tables and supplementary files (Rummagene). Names were converted to human gene symbols, whatever the organism studied; row order is not kept.

Column: fcell-09-621482.nxml--OFC_Gene_prior_GWAS; fcell-09-621482.nxml--Gene
Caption: associated loci into one of these three groups, while others were not as definitive. **Table 4**  Comparison of effect allele frequency and effect size of lead SNPs within each locusPAX7IRF6FAM49ADCAF4L2NTN1WNT3, WNT9BTANC2RHPN2
Genes (7): CYRIA, DCAF4L2, IRF6, NTN1, PAX7, RHPN2, TANC2

Column: fcell-09-621482.nxml--Nearest_gene
Genes (5): OR9K2, RBFOX3, STK3, SUFU, ZNF503
